Source: Rummagene, which extracts columns of genes from supplementary tables. Genes are given as human symbols even where the study used another organism, and not in the table's order.

Genes (382): A2M ABCA12 ABI3 ABLIM1 ACOX1 ADAM9 ADAMTSL3 ADAMTSL4 AKR1C1 AMPD1 ANKRD55 ANO5 AP1G1 AP5M1 APC2 APTX ARHGAP9 ARHGEF33 ARMC2 ARPC3 ASTN2 ATG10 ATP5F1E ATP6V1G1 AZGP1 BAIAP2 BBIP1 BCR BDKRB1 BIRC2 BMAL2 BMPR2 BRD10 BRD7 BTBD16 BTC C1orf56 C1orf74 C5orf58 CADM1 CAGE1 CAPN14 CBX5 CC2D2A CCDC47 CCDC97 CDK10 CDK18 CDKL3 CEACAM8 CER1 CERS2 CFAP221 CHRNB2 CHRNE CIMAP1B CIROP CLDN3 CLEC5A CLN3 CNBD2 CNNM2 CNOT11 CNTN5 COA1 COL12A1 COL18A1 COL1A2 COL2A1 CROCC CRYZL1 CSMD3 CSNK1D CTSH CYBRD1 CYP1A1 CYREN DDOST DDX39A DEGS2 DENND1B DENND3 DEPDC1 DEXI DIMT1 DLEC1 DLGAP5 DNAL4 DPF2 DPP10 DTD2 DTX4 DYNLRB1 DYNLT4 DYRK1B EIF2D EIF5A2 ELP1 ELP2 EMSY ENC1 EOGT EPB41L4B EPC2 EPHA1 EPHX1 ERCC4 EVC2 EXD3 FAM114A1 FAM135B FAM13A FAM161A FAM168A FANCA FAT3 FBXW2 FCHSD2 FKBP15 FMN2 FNIP2 FRMD6 GABRB3 GABRG2 GATC GDAP1 GIGYF1 GK2 GLI1 GLRX5 GPR156 GRHL2 GSTO2 GTF2E2 HAMP HECW1 HECW2 HELZ HERC1 HK1 HNRNPAB HOXA11 HOXA3 IL18BP IL1R2 IL22RA2 IL24 ILDR1 IMPG1 INSYN2B IQCB1 IRF1 ITPRID2 IYD JADE2 JPH4 KAT6A KCNJ15 KCNRG KCNS1 KCTD20 KDM3B KDSR KLHL23 KLHL32 KY LDLRAD3 LDLRAP1 LEF1 LGALS2 LIG3 LIMD2 LMNTD1 LRCH1 LRP2 LRRC57 LSMEM1 LUM LY75 MAP3K20 MAP3K3 MARS1 MBD2 MBNL2 MC5R MEIS1 METTL17 MFF MIB2 MICAL2 MID2 MKLN1 MKRN2 MLF1 MMP25 MROH2B MSH2 MT-CO1 MT-CO2 MT-CO3 MT-CYB MT-ND1 MT-ND5 MTCL1 MTUS1 MYBPC1 MYH10 MYH16 MYH7B NAA38 NBEA NCAM2 NDUFB9 NDUFS1 NEDD8 NEK5 NEUROD1 NHS NLGN3 NLRP2B NLRP4 NOS2 NOTCH3 NPHP1 NPHP4 NRG1 NRG2 NRG4 NRXN3 NUAK2 OAS2 ONECUT2 OR2A12 OR4K2 OR6K3 PADI3 PAFAH1B2 PALM2AKAP2 PANK2 PANK3 PAPLN PARVA PCDH10 PCGF3 PDAP1 PDE1B PDIK1L PERP PGAM2 PGAP2 PIEZO2 PIK3IP1 PKHD1L1 PKNOX1 PLEKHG6 PLEKHM3 PLXDC2 PMEL POLM POLR2M PPL PRR33 PSMD6 PTPN2 PTPN4 PTPRT PTS QDPR QSER1 RAB5C RAP1GAP RBM10 RBM43 RBSN RELA RETREG1 RGL4 RGS1 RIPOR3 RLIM RNASEH2C RP1 RPA2 RPGRIP1L RRP7A RTL5 S1PR2 SBF1 SCYL2 SDR39U1 SEC22A SEC23A SERINC4 SGIP1 SGSM3 SH3D19 SHOC1 SLC14A2 SLC16A3 SLC19A1 SLC22A5 SLC24A1 SLC30A8 SLC44A3 SLC45A4 SLC7A6OS SLIT3 SLITRK2 SLITRK5 SMARCC2 SMG7 SMUG1 SNED1 SNX20 SNX22 SPATA31G1 SPRYD3 SRA1 STAM STARD5 STK11IP STMND1 SYT2 TANC2 TBC1D26 TBL2 TCEANC2 TCF3 TCF7 TCHP TDRD3 TEC TENM3 TFAP4 TLDC2 TMEM120B TMEM132A TMEM184A TMEM272 TMEM41A TMEM86A TNFRSF19 TNFRSF6B TOLLIP TOX TPP2 TREML4 TRIM4 TSPAN3 TTC21A TTPAL TUBE1 TUSC2 UBAP1L UBAP2 UBP1 UBR3 UBXN11 UCKL1 UFD1 UNC5A USP33 USP35 VAMP2 WIPF3 WIPI2 WNK2 XRCC3 XRRA1 ZACN ZC3H11A ZC3H12C ZC3H15 ZDHHC2 ZFYVE16 ZNF417 ZNF449 ZNF483 ZNF552 ZNF556 ZNF761 ZSWIM8
Column: pone.0326901.s012.xlsx-Sheet_1-Unnamed_7

Paper: PMC12582435
